Paper: PMC9633330
Gene lists read by software from the paper's tables and supplementary files (Rummagene). Names were converted to human gene symbols, whatever the organism studied; row order is not kept.

Column: mmc2.xlsx-Sheet1-Cis-Men_vs_Cis-Women
Caption: Supplementary appendix 2
Genes (68): ADGRA3 AFAP1 ASB9 BRCA2 CARD14 CATSPERG CCDC144A CCR5 CFAP58 CFAP95 CIMIP2A CLEC11A CORIN CXorf38 DDX3X DDX3Y DTX1 EIF1AX EIF1AY EIF2S3 ERAP2 ERCC6L ESAM ESR1 FAM43A FBLN5 GPANK1 GYPE HECW2 IRS1 KDM5D KDM6A KLRB1 MAP7D2 MC1R MCOLN2 MPZL2 NKRF NLGN4Y NR4A1 PDGFB PNLDC1 PPP1R2C PRKX PUDP RPS4Y1 SAMD12 SAR1B SH2D1B SLC25A29 SMAD5 SORCS3 SYAP1 TAFA2 TCF19 TIAM2 TIMD4 TMSB4Y TRIM46 TXLNG USP9Y UTY WNK4 ZFX ZFY ZNF648 ZRSR2 ZSWIM4

Column: mmc2.xlsx-Sheet1-Trans-Men_vs_Cis-Women
Caption: Supplementary appendix 2
Genes (79): AASS ABCA10 ADARB2 AGRN ANGEL1 ANO8 ANTXRL AOAH ATP1B2 BMP1 CA6 CD36 CDK5R1 CFAP58 CPS1 CST7 CTSL DAPK1 DTX1 EGR3 EPHB4 FCRL5 FNBP1L FXYD1 GNLY GTF2H4 GZMB HBB HDAC11 HLA-B HLA-DQA1 IL17RB IL32 IRS1 KLRB1 KRT72 LGSN LONRF2 LRRC37A LTA MBOAT1 MTUS1 MUC16 MYORG NLRP3 NOD2 NR4A1 NUDT2 OAS2 PDE4A PECAM1 PILRA PILRB PIPOX PLEKHA7 PLXNB1 POLR2C PRND PTGDS RASAL1 RNF144A ROBO3 SETD9 SIRAL2 SLC25A29 SLC35F3 SPATA2 ST7 SUSD4 SYT6 TCF19 TCL1A TLR5 TREML2 TRIM46 TSPAN12 UTS2 ZBED2 ZP1

Column: mmc2.xlsx-Sheet1-Trans-Women_vs_Cis-Men
Caption: Supplementary appendix 2
Genes (196): ABHD3 ABI3 ADNP2 ADRB2 ANGPTL5 ANKRD13D AREG ASTL ATF6B ATG101 AVPI1 BCL6 BTG2 C18orf54 C1orf74 CAPZA1 CARD14 CASP2 CBR1 CCR3 CCR5 CD200R1 CD69 CD83 CD9 CDK2AP2 CDKN1A CDKN1B CDR2 CFAP45 CGRRF1 CH25H CIMIP2A CISH CLK1 CLP1 CMTR2 CNTD1 COCH COL5A3 COL6A1 CSRNP1 CXCR4 CYP3A5 CYSLTR2 DCAF12 DCP1A DDIT3 DDIT4 DLGAP5 DRP2 DTX3L DUSP10 DUSP4 DUSP7 EIF1 ELF2 EMILIN1 ESAM ETNK1 ETV4 FADS2 FAM111B FANCI FARSA FBLN5 FBP1 FCRL6 FGFBP2 FOSL2 FSCN1 FUT7 GABARAPL1 GCH1 GIMAP7 GLCE GNLY GPRC5B GRPEL1 GZMB GZMH H2AC8 H3-3B H3C12 H4C1 H4C2 HCCS HECW2 HMGB2 HRH4 HYCC1 ID1 IER5 INPP5B IQCN IRS2 JOSD1 KANSL2 KLF9 KLRC3 LCLAT1 LGALS9C LGR6 LINGO4 LPAR6 LRRN3 MAP7D2 MLEC MTCP1 MTUS1 MYOM2 NCALD NEDD4L NKG7 NLRP2 NR4A1 NR4A2 NR4A3 NUP43 OSM PARP9 PARVA PER1 PI4K2A PIMREG PLAAT2 PLK2 PNMA3 POLE2 PRDX6 PTCH2 RAP2A RBM3 RCL1 RGS2 RNF2 RPL19 RPLP2 RPRM RRAGD S1PR2 SAMD9L SBDS SERTAD1 SETD7 SGK1 SH2D3C SIAH2 SIRPB1 SLC25A29 SLC39A14 SLFN14 SMAD9 SNRPF SNX1 SOCS2 SOX13 SPRY1 STAM STT3A STX7 SUCLA2 SUPV3L1 SYDE2 TAGLN TCP11L2 TENT5C TIAM2 TLE4 TLR1 TMEM119 TNFAIP3 TNFSF14 TOR1A TOR1B TP53INP2 TRMT1L TRNT1 TSPYL4 TTC21A UBXN2B UGDH WDCP WDR19 WDR41 XAF1 ZBTB16 ZFAND2A ZFP36 ZFP36L2 ZNF101 ZNF260 ZNF442 ZNF483 ZNF492 ZNF786

Column: mmc2.xlsx-Sheet1-Trans-Men_vs_Trans-Women
Caption: Supplementary appendix 2
Genes (104): ABCG8 ADARB2 AHRR AREG ARG1 ARHGEF39 B4GALT2 BIK C19orf18 CBX6 CCSER1 CD200R1L CD69 CHGB CORO1C CPNE1 CRYBB2 CXCL8 CXCR4 CXCR5 DDIT4 DDX3X DDX3Y DDX43 DOCK3 DRP2 DUSP7 EEF1AKMT3 EGR3 EIF1AX EIF1AY EPHB1 FAIM2 FCRL1 FCRL2 GABARAPL1 GBP7 GCNT4 GFI1B GGT1 GLI1 GNG11 HLA-DQA1 HS3ST1 INMT IRS2 ITGA1 KCNJ14 KDM5C KDM5D KDM6A KLRB1 LLGL1 MAP7D2 MBOAT1 MT2A MUC16 NKRF NLGN4Y NOD2 NR4A1 NR4A2 PCSK6 PLCH1 POFUT3 PPBP PPP1R2C PRKX PSMB9 PUDP PYM1 RAP2A RBM7 RGS2 RPS4X RPS4Y1 SCGB3A1 SGK1 SLC25A29 SLFN14 SPARC SPESP1 SPRY1 STK3 SYAP1 SYDE2 TCN1 TMEM45B TMSB4Y TOGARAM2 TSHR TUBB1 USF1 USP9Y UTY ZBED2 ZC4H2 ZFX ZFY ZNF14 ZNF483 ZNF595 ZNF714 ZRSR2

Column: mmc2.xlsx-Sheet1-JSLE-Cis-Men_vs_JSLE-Cis-Women
Caption: Supplementary appendix 2
Genes (372): AAR2 AARS1 ABCE1 ABTB1 ACLY ACO2 ACTL10 ACVR2B ADA ADAM19 ADD3 AFDN AHRR ALAS2 ALG2 ANGEL1 ANKRD18A ANKRD55 ANP32A ANXA6 APH1A ARFGAP2 ARHGEF3 ASB9 ASF1B ASPM BBS1 BCL2L13 BIVM BMPR1B BTBD8 BUB1B C12orf75 C1orf216 C5orf24 C6orf163 CA5B CAD CAMTA1 CAVIN3 CBR3 CC2D1B CC2D2A CCDC134 CCDC137 CCDC71L CCNA2 CCR10 CCT3 CD70 CDC42SE1 CDK20 CDKN2A CES2 CGAS CIMAP1B CIMIP5 CLTA CLTB CNGB3 COL5A2 COQ8B COTL1 CPE CRELD1 CRIP2 CSDE1 CSTF2T CTH CUL4A CXXC1 CYTH4 DCAF11 DCTN1 DDB1 DDX31 DDX3X DDX3Y DDX5 DGCR2 DHCR24 DIPK2A DLG1 DNTTIP1 DPH2 DUSP16 DYNC2I1 EFTUD2 EIF1AX EIF1AY EIF4A2 ELAPOR1 EMC8 ENSA EPS8L1 ERI1 EZH2 FADS1 FAM13A FAM234A FAM50B FBRSL1 FMN1 FUT7 GANAB GATA3 GCNT4 GEMIN4 GFI1B GGA3 GGH GINS2 GNAI2 GPA33 GPR68 GPSM3 GRN GTF2H4 GTF3C2 H1-3 H1-4 H2AC12 H2AC17 HACD1 HBA2 HBB HEATR6 HELLS HEMK1 HLA-DQA1 HLA-DQB1 HLA-DRA HLA-DRB3 HLA-DRB5 HNRNPLL HOXB2 HPCAL4 HS1BP3 HYAL2 HYAL4 HYKK ICA1 IKBIP IL2RB IL4R INPP4B INSIG1 IPO4 IQGAP3 JAKMIP1 KANSL1 KBTBD4 KCTD16 KDM5C KDM5D KIAA0930 KIAA1614 KIF11 KIF14 KIF3A KIFBP KRT1 L3MBTL2 LAYN LBH LDOC1 LMO4 LRRC8D LRRFIP1 LTA LTA4H MACROH2A1 MACROH2A2 MADD MAGED2 MAP3K20 MAP7D2 MCF2L2 MCM9 MCUR1 MED1 MERTK METTL22 MIS18BP1 MORN3 MPI MSN MXD3 MYBBP1A MZT2A MZT2B NAP1L3 NCSTN NECAP2 NHLRC2 NIBAN2 NIPAL2 NKRF NLGN4Y NOL6 NOLC1 NSMCE4A NSUN5 NTHL1 NUDCD3 NUP188 OAT ODF2 ORMDL3 P4HA2 PAN2 PARG PBX4 PCNP PEX19 PGAP3 PIGT PIMREG PKD1L1 PKDREJ PKIA PKM PLA2G4C PLEKHF1 PLOD1 POLB POLDIP3 POU5F1B PPM1M PPP1R12C PPP1R2C PRRC1 PRSS8 PRUNE2 PSAP PSD4 PUDP PUM1 PXDN PYCR1 RAB33A RAB36 RAB4A RAB5B RAD51 RASA4B RBM11 REP15 RGCC RGS16 RHOH RNF135 RNF185 RNF40 RNF5 ROR1 RPAP1 RPF2 RPS4Y1 SCAMP5 SEC24C SELL SEPHS2 SEPTIN6 SEZ6 SFI1 SFXN5 SGSH SGSM3 SHCBP1 SIN3A SLC17A9 SLC1A1 SLC2A12 SLC2A14 SLC35A4 SLC37A4 SLC38A1 SLC5A6 SLX9 SMAD7 SMC1A SMC4 SMCO4 SMYD5 SND1 SNPH SPATA32 SPATA7 SPG21 SPRYD3 SPRYD4 SPTLC1 SRD5A3 ST3GAL1 ST6GALNAC1 STAT6 STBD1 STK16 STOM SUN1 SUV39H1 SZRD1 TACO1 TAF6 TAGAP TAGLN2 TBC1D13 TBC1D15 TBC1D7 TBCD TESC TESK1 TGOLN2 THNSL2 TIGIT TM9SF4 TMEM121 TMEM176B TMEM273 TMSB4Y TOMM40L TPM4 TRAK2 TRIP13 TRIR TROAP TSPAN14 TTC12 TTC13 TTC27 TULP3 TUSC3 TXNIP TYMS UBA7 UBE2C UBR2 UHRF1 USP11 USP9Y UTY VCL VIRMA VNN1 VPS39 VSIG2 WAC WDR48 WDR6 YWHAH ZBTB46 ZC3H11A ZC3H6 ZDHHC21 ZFX ZFY ZFYVE27 ZNF136 ZNF160 ZNF212 ZNF274 ZNF324 ZNF502 ZNF527 ZNF544 ZNF629 ZNF649 ZNF821 ZNF844 ZNRF1 ZRSR2
